Paper: PMC8437965
Source: Rummagene, which extracts columns of genes from supplementary tables. Genes are given as human symbols even where the study used another organism, and not in the table's order.

Column: 41598_2021_Article_97624.nxml--Gene
Caption: and BAT samples was extracted and quantified as previously described32. To prepare the cDNA, **1**  Primer sequences for real-time qPCR assaysTNF-αIL-1βIFN-γGFAPPOMCCARTAgRPNPYDIO2PPARGC1αCIDEAPRDM16COX7A1COX8BUCP1Lep-RGAPDH
Genes (10): CARTPT, CIDEA, COX7A1, DIO2, GAPDH, GFAP, NPY, POMC, PRDM16, UCP1
